Source: Rummagene, which extracts columns of genes from supplementary tables. Genes are given as human symbols even where the study used another organism, and not in the table's order.

Genes (17): FAT4 AXIN1 SMAD4 ARID1B AMER1 ARID1A TP53 RB1 FBXW7 NF1 CTNNB1 NCOR1 ATR KRAS APC TERT PIK3CA
Column: mmc1.xlsx-Table_S7-Table_S7_The_genes_being_tracked_across_patients_in_the_two_longitudinal_cohorts

Paper: PMC13634064
